Paper: PMC9355872
Gene lists read by software from the paper's tables and supplementary files (Rummagene). Names were converted to human gene symbols, whatever the organism studied; row order is not kept.

Column: 41588_2022_1131_MOESM3_ESM.xlsx-Supplementarty_Table_4-gene
Caption: screens were performed with three and four biological replicates, respectively, while maintaining greater than **1**  T1: LOF-enriched screen analysis. T2: GOF-depleted screen analysis. T3: GOF-enriched screen analysis. T4: Guide Sequences (GOF). T5: Guide Sequences (LOF). T6: Knockout efficiencies of cell lines used in this study. T7: P-values for all studies
Genes (17): CD44 TEAD3 ZNF248 MUC1 SLC44A2 CPNE3 MUC4 CCNE1 SPDEF DDX28 TAF7L PACC1 MUC21 IRF5 MRGBP DOCK4 MUC13

Column: 41588_2022_1131_MOESM3_ESM.xlsx-Supplementary_Table_5-gene
Genes (8): AP1B1 AP1G1 CHUK AP1M2 TAOK2 ACE2 RIPK4 TMPRSS2

Column: 41588_2022_1131_MOESM3_ESM.xlsx-Supplementary_Table_6-Gene
Genes (6): TMPRSS2 CHUK ACE2 ROCK1 AP1G1 CD44
